Gene lists read by software from the paper's tables and supplementary files (Rummagene). Names were converted to human gene symbols, whatever the organism studied; row order is not kept.

Genes (10): AZU1, CAMP, ECM1, LDHC, PIP, PTGDS, SPACA1, SPAG11B, TEX101, TKTL1
Column: ejifcc-25-009.nxml--Gene
Caption: summarized the most significant genomic, proteomic and metabolomics approaches to identify male infertility biomarkers (**Table 1**)  Potential male infertility biomarkers. OA, obstructive azoospermia; NOA, non-obstructive azoospermiaECM1TKTL1LDHCPTGDSPIPSPACA1SPAG11BTEX101CAMPAZU1

Paper: PMC4975188
